Source: Rummagene, which extracts columns of genes from supplementary tables. Genes are given as human symbols even where the study used another organism, and not in the table's order.

Genes (10): ACAN, COL10A1, COL1A1, COL2A1, IBSP, MMP13, PRG4, RPLP0, RUNX2, SOX9
Column: 41598_2021_92270_MOESM2_ESM.docx-0-Target_gene
Caption: and from 3D chondrogenic pellets at day 0 (cells before cell seeding) and after 2**1**  Supplementary Information 2

Paper: PMC8219706
